Paper: PMC12372297
Source: Rummagene, which extracts columns of genes from supplementary tables. Genes are given as human symbols even where the study used another organism, and not in the table's order.

Column: 12967_2025_Article_6936.nxml-Table_2-Names
Genes (10): BATF2, DLX5, EGR3, ENO4, GRIN3B, ISG15, PTPN7, SPP1, TRIM5, WNT11
